Paper: PMC6546065
Source: Rummagene, which extracts columns of genes from supplementary tables. Genes are given as human symbols even where the study used another organism, and not in the table's order.

Column: fnmol-12-00131.nxml--Molecular_Genetic_Signature
Caption: The various, extensively studied molecular signatures pertaining to NB CSCs will be elaborated below (**Table 1**)  Summary table of the major molecular signatures and genetic aberrations attributed to neuroblastoma cancer stem cellsDLK1CD114/G-CSFRBMI1CD44CD133C-kit (CD117)CD24Fzd6ALDH1LGR5 (GPR49)TLXABCG2NestinJARID1BSPDYATRPM7Lamin A/CL1-CAM
Genes (11): DLK1, ABCG2, ALDH1A1, SPDYA, PROM1, BMI1, LGR5, CD44, CD24, KDM5B, TRPM7
